Paper: PMC6630980
Source: Rummagene, which extracts columns of genes from supplementary tables. Genes are given as human symbols even where the study used another organism, and not in the table's order.

Column: materials-12-02036.nxml--Gene
Caption: manufacturer’s protocol. Human primers were designed for each target gene with Primer 3 software (**Table 1**)  Human primer sequences. ENG (endoglin), INS (insulin), OC (osteocalcin), OPG (osteoprotegerin), OPN (osteopontin), PPARG (peroxisome proliferator-activated receptor gamma), RANK (tumor necrosis factor receptor superfamily, member 11a, NFKB activator), RANKL (tumor necrosis factor ligand superfamily, member 11), RHOA (Ras homolog gene family, member A), VEGF (vascular endothelial growth factor), VWF (von Willebrand factor), ZFP467 (zinc finger protein 467), and GAPDH (glyceraldehyde 3-phosphate dehydrogenase)ENGINSOCOPGPPARGRANKRANKLRHOAVEGFVWFZFP467GAPDHCollagen type 1RUNX 2wntFOXO1ALPBMP7ADIPOQLPLGLUT 4
Genes (15): ADIPOQ BGLAP BMP7 ENG FOXO1 GAPDH INS LPL PPARG RHOA TNFRSF11A TNFRSF11B TNFSF11 VEGFA VWF
